Paper: PMC9530641
Source: Rummagene, which extracts columns of genes from supplementary tables. Genes are given as human symbols even where the study used another organism, and not in the table's order.

Column: 679.nxml--Ensembl
Caption: 55 identified in the left colon-derived organoids. Only 18 DEGs were significant in both (**Table 2**)  List of genes differentially expressed in both right and left colon organoids following calcium supplementationHGNCHMGCS2S100A4AKAP12ST3GAL4KCNAB2SLC20A1LRP4CPXM2KRT80LINC01559PRSS1UCA1SPNS2SLC6A6TNFSF15CALB1RETREG1IGFL2
Genes (34): A1CF ACTR1B ARMH4 BMP4 CEACAM5 CEACAM7 DHCR24 DMAC2 EEF1A2 EPHA8 FGD2 FLOT1 FN3KRP FTH1 GLOD4 GOLGA8N HLA-G IER3 ING4 IRF8 NEU1 PPIF PTMS RAB6B RFLNB RHPN2 SH2B3 SLC11A2 SLCO4A1 SMAD7 TNS1 TTC22 UCKL1 USP49

Column: 679.nxml--Unnamed_0
Genes (16): AKAP12 CALB1 CPXM2 HMGCS2 IGFL2 KCNAB2 KRT80 LRP4 PRSS1 RETREG1 S100A4 SLC20A1 SLC6A6 SPNS2 ST3GAL4 TNFSF15

Column: capr-22-0068_supplementary_tables_s1-s8_supp8.xlsx-SupplementaryTable3-Unnamed_1
Caption: Click here for additional data file
Genes (458): A1CF ABCD1 ACOT13 ACP5 ACTR1B ADAMTSL4 ADGRL1 ADM2 AIG1 AK4 AK7 AKAP12 ALAS1 ALDOB AMIGO2 ANK1 ANXA10 AOAH APOL6 APP AQP7 AQP8 ARFIP2 ARMH4 ARRDC3 ASNS ATG9B ATP12A ATP1A1 ATP2A3 ATP2C2 ATP7B ATXN1 AUH BAG1 BAIAP2L2 BCKDHB BCR BHLHE41 BIRC3 BKGD BLNK BMP4 BNIP3 BTBD6 BTN1A1 C17orf67 C1QL1 CA1 CA4 CACNA2D3 CACNG4 CALB1 CALY CAPN12 CAPN2 CAPN9 CAPZA2 CASD1 CAV1 CAV2 CAVIN1 CBX6 CCDC127 CCN2 CCN5 CCNY CCNYL1 CD177 CD24 CD55 CDK10 CEACAM5 CEACAM7 CERK CES4A CFTR CGNL1 CHAC1 COQ8A CPXM2 CREB3L2 CTH CTSV CYB5R2 CYBB CYP2D7 DAPK2 DCAF11 DCAF6 DDB2 DENND5A DHCR24 DLST DMAC2 DMBT1 DNAAF11 DUSP4 DYSF ECM1 EEF1A2 ELFN2 ENO2 EPB41L4B EPHA8 EPHB6 EREG ETS1 EXOSC10 F3 FAAH2 FAM13B FAM168A FBN2 FBP1 FCGRT FGD2 FGFR2 FGL2 FHL2 FLOT1 FLYWCH1 FN3KRP FNTB FTH1 GABRA2 GALNT6 GARS1 GDPD3 GGH GJB1 GJB4 GLB1L2 GLOD4 GNB5 GNE GOLGA8N GPA33 GPAT3 GPHN GPR37L1 GPT2 GPX3 GPX8 GRAMD1B GSTA2 GUCA2A H2BC4 HCFC1R1 HDAC1 HERC4 HES4 HGD HLA-G HMGCS2 HOOK2 HOXA13 HYI IAH1 ICAM1 IDH1 IDUA IER3 IFIT2 IFNGR1 IFRD2 IGFBP4 IGFL2 IGSF8 IKBKE IL18 ING4 INPP5D IQCE IRAK2 IRF7 IRF8 ITGA5 ITGB6 ITM2C IVNS1ABP JPT2 KCNAB2 KCND1 KCNK1 KCTD1 KIAA0040 KIAA1191 KIF1C KIF21B KIFC2 KIRREL1 KIZ KLF11 KLF4 KLK1 KLK11 KPNA1 KREMEN1 KRT80 LAMA1 LAMB1 LAMB2 LAMP2 LBH LONP1 LPGAT1 LPIN3 LRATD2 LRCH1 LRP4 LRSAM1 LTBP1 LXN LYPD6 LYPD8 LYZ MAP3K14 MAP3K5 MATN2 MED11 MEF2A MELTF MFGE8 MGAM MIA2 MID1IP1 MIDN MLF1 MLXIPL MMP7 MOGAT3 MRPL40 MRPS6 MS4A8 MSLN MSN MXRA5 MYH15 MYL5 MYL9 NAV1 NAV2 NCK2 NDRG1 NEU1 NFIL3 NHEJ1 NID2 NMT2 NMU NPC2 NT5C3A NUDT13 NUPR1 NXPE1 OASL OGA OLFM2 OLFML2A ONECUT3 OPN3 P4HA1 P4HA2 PAQR8 PARP2 PARVA PBXIP1 PCK2 PDE4DIP PDLIM2 PDLIM4 PDXK PDZK1 PFKFB3 PFKFB4 PGK1 PGRMC1 PHGDH PHLDA1 PHLDB2 PKDCC PLA2G4F PLBD1 PLCG1 PLCH2 PLD3 PLIN2 PLOD1 PLSCR1 PLXND1 PMEPA1 PNCK PNMA1 POMGNT2 PPFIA4 PPIF PPM1J PPP1R14C PPP2R3A PRAP1 PRDX6 PRKACB PRKCA PRKX PRSS1 PRSS2 PRSS23 PSAT1 PSCA PTAFR PTER PTMS PTPRN2 PXDC1 QPCT QPRT RAB6B RAI14 RAI2 RAP1GAP2 RASD2 RASSF6 RBBP4 RCAN1 REG4 RETREG1 REXO2 RFLNA RFLNB RGS3 RGS9 RHBDD1 RHOV RHPN2 RIN2 RNF144A RNF43 RNF8 RPS6KA2 RPS6KA5 RUBCNL S100A2 S100A4 S100P SAV1 SCARB1 SCUBE1 SEMA5A SEMA7A SEPTIN9 SERPINA3 SERPINB1 SERPINB7 SETD9 SFR1 SGCB SH2B3 SHC2 SLC11A2 SLC16A5 SLC16A9 SLC1A5 SLC20A1 SLC26A2 SLC27A2 SLC29A1 SLC31A1 SLC33A1 SLC3A2 SLC4A2 SLC52A3 SLC5A3 SLC60A1 SLC6A12 SLC6A6 SLC7A5 SLC7A7 SLCO4A1 SMAD2 SMAD7 SMARCA2 SNX1 SNX9 SOD3 SORBS1 SOX4 SPAG7 SPG21 SPINK1 SPINK4 SPNS2 SPOCK2 ST3GAL4 STK38L STK40 SULT1A2 SULT1B1 SUMF1 SYT11 SYT17 SYTL5 TAF9B TARS1 TATDN2 TCF3 TCN1 TENT5A TFPI TFRC TGIF1 TGM2 TIAM2 TIMP2 TIMP3 TINAG TLR4 TMCC1 TMED1 TMEM178A TMEM248 TMEM25 TMEM60 TMEM70 TNFAIP3 TNFSF15 TNNC1 TNS1 TPGS2 TRIM16 TRIM29 TRIM38 TRPC1 TTC22 UBXN10 UCKL1 UGCG UGT2B15 UGT2B17 USP49 VILL VLDLR VOPP1 VSIG1 VSIG10 VSIG2 VSNL1 VSTM2L WARS1 WDR97 WIPF3 WNT11 XDH YARS1 ZC3H12A ZFP36L1 ZNF385A ZNF816

Column: capr-22-0068_supplementary_tables_s1-s8_supp8.xlsx-SupplementaryTable5-Unnamed_1
Caption: Click here for additional data file
Genes (158): ACTR1B ADGRG6 AK4 AKAP12 ALDOB AMIGO2 APP ARRDC3 ASNS ATP1A1 ATP7B BHLHE41 BIRC3 BLCAP BNIP3L C12orf75 CACNA2D3 CAV1 CAV2 CBX6 CCDC85B CCN2 CCNYL1 CD177 CEACAM7 CERK CHAC1 CPXM2 CREB3L2 CSTB DAPK2 DCAF11 DHCR24 DMBT1 DUOXA2 ECM1 EGLN3 ELFN2 ENO2 EPB41L1 EPHB6 EREG ETS1 FAM13A FAM13B FBP1 FGFR2 FGL2 FTH1 GALNT6 GPAT3 GPT2 GPX3 GUCA2A HCFC1R1 HGD HMGCS2 IDH1 IGFBP2 IGFBP4 IGFL2 IRF7 ITGA5 KCNAB2 KIF21B KIRREL1 KLF10 KLF7 KLK11 KRT80 LAMB2 LBH LOXL4 LRCH1 LRP4 LXN LYPD8 MFGE8 MPC1 MRPS6 MT-ND6 NDRG1 NDUFV1 NFIL3 NID2 NMT2 NRP2 NUPR1 NXPE1 P4HA1 PCK2 PDZK1 PFKFB3 PGRMC1 PHLDB2 PLA2G4F PLCG1 PLEK2 PLIN2 PMEPA1 PNMA1 PRDX6 PRKCA PRSS1 PRSS2 PRSS23 PSAT1 PSCA PYGB QPRT RCAN1 REG4 RETREG1 RHOV RIN2 RPS6KA2 S100A4 S100P SCARB1 SDSL SEMA5A SEMA7A SERPINA3 SERPINB1 SESN2 SH2B3 SHMT2 SLC11A2 SLC16A5 SLC1A5 SLC20A1 SLC3A2 SLC5A3 SLC6A6 SLCO4A1 SNX25 SORBS1 SORL1 SPNS2 ST3GAL4 STK40 SULT1B1 SYTL5 TAB2 TFF1 TFPI TFRC TGM2 TIMP3 TNFSF15 TPGS2 UBXN10 UCKL1 USP2 VSIG2 VSNL1 WIPF3 ZNF395

Column: capr-22-0068_supplementary_tables_s1-s8_supp8.xlsx-SupplementaryTable6-Unnamed_1
Caption: Click here for additional data file
Genes (268): ABCC2 ACAA2 ACAT1 ACHE ACP5 ADAMTSL4 ADGRG6 ADGRL1 AK4 AKAP12 ALDOB AMIGO2 ANAPC2 APP ARL4C ASNS ATAD3B ATP1A1 AUH BACE2 BAIAP2L2 BIRC3 BKGD BMP4 BNIP3 BNIP3L C12orf75 CA4 CA9 CACNA2D3 CALB1 CALY CAPN12 CAPN14 CAV1 CAVIN1 CBX6 CCNYL1 CD177 CD24 CD59 CEACAM7 CEMIP CGNL1 CHAC1 CLDN15 CLIC5 CPSF1 CPXM2 CRIP1 CSTPP1 CTSV CYP2D7 DARS1 DCAF6 DCBLD2 DHX32 DIRAS2 DNHD1 DPYSL2 DUSP4 ECM1 EGLN3 ELFN2 ENGASE ENO1 ENO2 EPHB6 EREG ETS1 FAM13A FBP1 FGFR2 FGL2 FHL2 FKBP9 FLYWCH1 FRMD3 FRY GABRA2 GALNT6 GBE1 GCOM1 GGH GJB3 GJB4 GLB1L2 GPA33 GPR37L1 GPX3 GRAMD1B GSTA2 GUCA2A HES4 HGD HILPDA HMGCS2 HOXA13 HSD17B2 IDH1 IGFBP2 IGFBP4 IGFL2 ING4 INTS11 ITGA5 ITGB1 IVNS1ABP KCNAB2 KCND1 KCTD11 KIF21B KIFC2 KIRREL1 KLF10 KLF11 KLF4 KLK11 KMT5B KRT80 LAMA1 LDHA LGALS1 LOXL4 LRP4 LYPD6 LYPD8 LYZ MAP3K14 MBD2 MFGE8 MICALL2 MID1IP1 MIGA2 MRPS6 MSLN MSN MT-ATP6 MT-ND1 MUC2 MXI1 N4BP3 NDNF NDRG1 NFIL3 NHEJ1 NID2 NMU NPC2 NPEPPS NXPE1 OASL OLFM2 ONECUT3 OPN3 OSBPL1A P4HA1 P4HA2 PAM PARVA PDGFB PDK1 PDLIM1 PDLIM4 PDZK1 PFKFB3 PFKFB4 PGAM1 PGK1 PGM1 PGRMC1 PHGDH PHLDB2 PI3 PKD1 PKM PLA2G4F PLBD1 PLEK2 PLIN2 PNMA1 POFUT4 PPARG PPFIA4 PPP2R2A PRDX4 PRDX6 PRKCA PRSS1 PRSS2 PRSS23 PSAT1 QPCT QPRT RAI14 RAI2 RAP1GAP2 REG4 RETREG1 RGS2 RGS9 RHOV RIN2 RPS6KA2 S100A4 SCG5 SEMA5A SEMA7A SERPINB1 SERPINB5 SGCB SH2B3 SIRT5 SLC11A2 SLC16A5 SLC20A1 SLC22A3 SLC27A4 SLC2A1 SLC3A2 SLC60A1 SLC6A6 SLC6A7 SLC7A11 SLC7A5 SLCO4A1 SNX25 SORBS1 SORD SPNS2 SQOR ST3GAL4 STK40 SUMF1 SYT17 SYTL5 TAGLN2 TCTN3 TFF1 TFPI TFRC TGFBI TGM2 TIMP3 TLR3 TLR4 TMCC1 TNFSF15 TPCN1 TPI1 TRABD2A TSC2 TSPAN6 TTLL3 TUBB6 U2AF1 UACA UBXN10 UGP2 UGT2B17 UNC13B USP2 USP25 VEGFB VLDLR VSNL1 ZNF395 ZNF559
